Gene lists read by software from the paper's tables and supplementary files (Rummagene). Names were converted to human gene symbols, whatever the organism studied; row order is not kept.

Genes (119): PQBP1 SF3B4 SNRPD3 EFTUD2 SART1 U2AF2 SF3B3 PRPF3 USP39 GPKOW SNRPB2 U2SURP PPIE SNRPD1 SREK1 RBM10 SNW1 FRA10AC1 PRPF40A RBMX2 DDX46 SNRNP70 CRNKL1 THRAP3 SDE2 SNRNP200 CTNNBL1 SF3B2 PPIL1 FAM32A SF3B1 CWC25 PRCC DHX15 CDK10 RBM5 HNRNPC CD2BP2 AQR RBM25 CWC15 SUGP1 FAM50A DDX23 SF3B5 SNRPA1 SF3A2 DHX35 CDC5L TRA2A TRA2B SNRPG ZMAT2 PRPF6 IK PRPF38A SRRM2 UBL5 SNRPC TIA1 NOSIP HSPA8 SF3B6 ISY1 DHX8 DDX41 SLU7 PRPF19 BUD31 SNRNP40 SMU1 TFIP11 PHF5A C9orf78 U2AF1 LENG1 GPATCH1 SNIP1 PPIH HNRNPAB PUF60 SART3 CCAR1 CDC40 PPIL2 PPWD1 PRPF4 SF3A3 PPIG DDX42 YJU2 BCAS2 HTATSF1 TXNL4A ESS2 SNRPE PPIL3 RBM22 CHERP WBP4 ZNF830 CCDC12 WDR83 DHX16 SF1 DHX38 SFSWAP SNRPA PRPF39 STEEP1 SNRPF PRPF18 WBP11 PRP4K CWC27 RNF113A SNU13 MFAP1 SNRPD2
Column: ijms-23-10973.nxml--Unnamed_1
Caption: of 1 × 10−5 if the initial BLASTP failed to identify any significant hit (**Table 1**)  Yeast and human spliceosomal proteins and S. coeruleus orthologs identified by BLAST algorithmQuery CoverageSmBSNRPD1SNRPD2SNRPD3SNRPESNRPFSNRPGLsm2Lsm3Lsm4Lsm5Lsm6Lsm7Lsm8Mud1SNRPCSNRNP70PRPF39TIA1-Prp21SF3A2SF3A3SF3B1SF3B2SF3B3SF3B4SF3B5SF3B6SNRPA1SNRPB2PHF5APrp5DHX15TATSF1U2AF2U2AF1CHERPDDX42PUF60U2SURPPrp8SNRNP200EFTUD2PRPF6DDX23CD2BP2TXNL4ASNRNP40Prp31PRPF3PRPF4NHP2L1PPIHSART3Snu66USP39UBL5Bud13SNIP1RBMX2Syf1CRNKL1CDC5LPRPF19HSPA8ISY1RBM22SPF27PQBP1WBP11CTNNBL1Prp46SNW1BUD31AQRPPIEPPIL1CWC15Prp17DHX8DHX38SLU7PRPF18CDC40Prp40SF1RBM5RBM25RBM10CCAR1SUGP1THRAP3Prp38TFIP11ZMAT2IKMFAP1PRPF4BSMU1WBP4Cwc22CWC25CWC27DHX16RNF113AYJU2GPKOWCCDC12GPATCH1PPIL2PRCCZNF830CDK10DDX41DHX35FAM32ANOSIPPPIGPPIL3PPWD1SDE2WDR83CXorf56C9orf78DGCR14FAM50AFRA10AC1LENG1HNRNPABHNRNPCSREK1SFSWAPTRA2ATRA2BSRRM2Pus1

Paper: PMC9505925
